Paper: PMC6447649
Source: Rummagene, which extracts columns of genes from supplementary tables. Genes are given as human symbols even where the study used another organism, and not in the table's order.

Column: fendo-10-00193.nxml--Official_name
Caption: genes involved in OI, PSIS, PHD, and HPE according to pathology (listed separately in **Table 2**)  List of genes related to bone metabolism, PSIS, PHD, and HPEGENES RELATED TO BONE METABOLISMCOL1A1COL1A1, COL1A2IFITM5SERPINF1CRTAPP3H1PPIBSERPINH1FKBP10SP7BMP1TMEM38BWNT1IDSARSBSGSHNAGLUHGSNATGNSGALNSGLB1TNFRSF11BTNFRSF11ASQSTM1FGFR3ATP6VOA4ATP6V1B1SLC4A1PHEXCLCN5FGF23DMP1ENPP1SLC34A3VDRCYP27B1CYP2R1EHHADHSLC34A1GENES RELATED TO PSISPROP1LHX3LHX4OTX2HESX1PROKR2GPR161CDONTGIF1GENES RELATED TO PHDBTKPOU1F1SOX3FGFR1FGF8CHD7GENES RELATED TO HPESIX3SHHZIC2PTCH1GLI2DISP1FOXH1NODALTDGF1GAS1DLL1
Genes (63): ARSB, ATP6V1B1, BMP1, BTK, CDON, CHD7, CLCN5, COL1A1, CRIPTO, CRTAP, CYP27B1, CYP2R1, DISP1, DLL1, DMP1, EHHADH, ENPP1, FGF23, FGF8, FGFR1, FGFR3, FKBP10, FOXH1, GALNS, GAS1, GLB1, GLI2, GNS, GPR161, HESX1, HGSNAT, IDS, IFITM5, LHX3, LHX4, NAGLU, NODAL, OTX2, P3H1, PHEX, POU1F1, PPIB, PROKR2, PROP1, PTCH1, SERPINF1, SERPINH1, SGSH, SHH, SIX3, SLC34A1, SLC34A3, SLC4A1, SOX3, SP7, SQSTM1, TGIF1, TMEM38B, TNFRSF11A, TNFRSF11B, VDR, WNT1, ZIC2
